Paper: PMC10061765
Gene lists read by software from the paper's tables and supplementary files (Rummagene). Names were converted to human gene symbols, whatever the organism studied; row order is not kept.

Column: 13148_2023_1474_MOESM1_ESM.docx-2-Gene_mutation
Caption: were classified in the intermediate risk group based on cytogenetic analysis. According to the 20**1**  Additional file 1. Supplementary figures and tables
Genes (13): KIT, DNMT3A, WT1, IDH1, KRAS, IDH2, ASXL1, NPM1, TET2, GATA2, NRAS, RUNX1, PTPN11
